Paper: PMC7180171
Source: Rummagene, which extracts columns of genes from supplementary tables. Genes are given as human symbols even where the study used another organism, and not in the table's order.

Column: fimmu-11-00659.nxml--Gene
Caption: T cell clones for known minor histocompatibility antigens in different HLA class I alleles (**Table 1**)  Detection of known minor histocompatibility antigens by the optimized WGAs approachAKAP13HMHA1NADKARHGDIBGEMIN4
Genes (5): AKAP13 ARHGAP45 ARHGDIB GEMIN4 NADK
